Paper: PMC5988613
Gene lists read by software from the paper's tables and supplementary files (Rummagene). Names were converted to human gene symbols, whatever the organism studied; row order is not kept.

Column: mmc2.xlsx-TableS1v3-Gene_names
Genes (173): ELN PGF NNMT TGFB1 XRCC5 DKK3 PSG5 MUC5B RAD23B WDR1 FAM20C PRDX5 ATIC HSPB1 KRT3 PLBD2 SPTAN1 HSPA4 ZYX SRPX UBA1 CTBS MCAM SYCP1 SPARC GBP1 FLG2 TPM1 RPL3 PTPRK S100A14 PRDX3 FABP5 MMP19 LTA4H CYCS LMNA PCMT1 RCN1 HEXB GAA DLD SERPINB12 PKM CAPN1 VTN RARRES1 ERP44 PGD CNN2 PRCP GOT2 C1QBP COPS2 HEBP2 KRT16 LOXL4 TNFRSF11B MMP1 MVP UROD CFL1 CALD1 PENK BTD FERMT2 GNPTG WARS1 RBM3 ANGPTL4 EFEMP2 SVEP1 SDC4 CMPK1 CLTA TBCA BASP1 UBTF MAP4 S100A13 CCDC80 NUCLEOLIN KRT77 CA12 TARS1 EMILIN1 PNP STRA8 ABHD14B MDH2 PYGB CD81 CTHRC1 NACA GCNT1 GSTP1 NPM1 CCN1 PHPT1 ANXA7 DNAH6 PLAT NIBAN2 KRT78 IQGAP1 LGALS7 MANF PAPPA DSC1 GOLM1 CAST GDI2 S100A8 MANBA ADCY2 ALOX12B DAG1 IGF2 KRT14 S100A9 G6PD GNG12 TGM2 AHSA1 KRT5 DIAPH2 CALR MRC2 PSAT1 PTBP1 S100A7 CTSA COLEC12 ENPP2 CAP1 THY1 ATP6AP2 CAVIN1 HAPLN3 B2M ADAM9 CCN2 PGLS XYLT1 CAMK2D PDIA6 PHGDH HAPLN1 CRIP2 SUSD2 RPL31 NLRP1 NAP1L1 PDXK ACTBL2 CPNE1 AZGP1 FHL1 CALU DNAJC3 PLSCR3 DSG1 PSMB7 PTK7 CTSL ADAMTS1 SLIT3 ATP6AP1 PYCARD PPIA GBE1 ACAA2 TIGAR

Column: mmc4.xlsx-TableS3v3-Gene_names
Genes (204): TGFB1 KRT3 CD81 G6PD SCUBE3 EFEMP2 MAP4 PRCP RPL31 IL6 PAM TXNRD1 MANBA CFD ADAMTS2 AZGP1 PGD PGM1 SLIT3 RCN1 SDCBP HLA-B ZYX TBCA PTK7 TMEM145 HAPLN1 SVEP1 SOD1 CPA4 ADCY2 MROH9 CHID1 FAM20C CFH MDH2 PTPRK KRT77 PDIA6 TXNDC5 KRT14 CFI DSG1 SUSD2 GGH ADAMTS7 PLAT PSG5 HSPB1 FABP5 CLSTN1 HEXA SERPING1 PSG4 LGALS7 COL16A1 THY1 RPS24 DSC1 RAPGEF5 SON TCHH PIP GPI MAP1B PRDX4 PLIN3 S100A7 PTGDS MMP19 ALCAM SEC24D SELENBP1 GALK2 MAN1B1 CEMIP CTHRC1 GSTP1 COL5A1 UBA1 SDC4 ANXA7 S100A14 ADAM9 DUSP14 NACA PDIA4 GOT2 TALDO1 C3 COPS2 PAPPA S100A9 CD109 HMCN1 RARRES1 EIF5A BSG SLC1A5 HSPA4 ITGB1 STRA8 APLP2 FLG2 KRT5 FHL1 GAA ANKRD54 CTSD RCN2 ADAMTS1 CALML4 SPARC PRDX3 MCAM SLC3A2 APP PRDX2 UBTF GDI2 NLRP1 TRABD2B PSAP P3H1 GANAB CLEC11A CPNE1 GNPTG CTSA SRPX MXRA8 AXL NPC2 NID1 DLD SERBP1 GNG12 VWA1 LGMN PNP C1QBP TGM2 SYCP1 CSF1 NUCB2 TIMP2 S100A8 EMILIN1 CCDC80 PEBP1 LTBP3 DIABLO KRT78 ITM2B ANGPTL4 LAMC1 COLEC12 MYDGF MMP1 ATIC GBP1 TPM4 P4HB RNH1 SERPINB12 VCAM1 LOXL4 ADAMTSL1 HAPLN3 PLOD2 ALB ATP6AP2 LTA4H CENPF DKK3 B4GALT5 COL14A1 SET CTSL ENO1 NPHS1 CXCL12 CUTA DNAJC3 ENG GBE1 ANPEP SLC20A1 RAD23B RPL3 AHNAK FLNB BMP1 NT5E PPIA CAST CNPY2 NRP1 GOLM1 ITGBL1 ALOX12B MDH1 JPT1 TPM2

Column: mmc3.xlsx-TableS2v2-Gene_names
Genes (197): PGM1 ITM2B RNH1 PEBP1 SERPING1 RBM3 PLIN3 PENK JPT1 NAP1L1 ADAMTS2 TXNDC12 MVP ADAMTSL1 BASP1 ALCAM ALB VWA5A SERBP1 MAP1B CCT2 ABHD14B GGH PSMB7 ZNF846 B4GALT5 CCT5 ENPP2 NRP1 ANPEP PTBP1 MXRA8 CSF1 GANAB CAPN1 JUP MDH1 CCN2 TIMP2 TXNDC17 PRDX2 CLSTN1 CTSD HMCN1 PSG4 MUC5B CALML4 BSG B2M AXL ERP44 TMEM145 CD109 CALD1 DIAPH2 CRIP2 RCN2 RPL28 ARPC4 BTD FLNB RPL23A CFL1 MANF SEC24D TPM2 PIP XYLT1 SDCBP TRABD2B NPC2 CCN1 NIBAN2 CA12 AHNAK COL8A1 KRT35 PHPT1 APLP2 NUCB2 NNMT VTN CXCL12 KRT16 PLSCR3 GALK2 CFD RPS24 ACTBL2 ENO1 TARS1 PYGB TIGAR PCMT1 PHGDH CAMK2D APP SCUBE3 MAN1B1 CALR KRT82 ADAMTS7 ACAA2 TPM4 P3H1 CAVIN1 PSAP PRDX4 FERMT2 S100A13 PDXK TPM1 TXNDC5 NT5E SON GCNT1 PYCARD CFI P4HB IGF2 DNAH6 AHSA1 CENPF PSAT1 ITGB1 CEMIP UROD WARS1 ITGBL1 COL14A1 LTBP3 PTGDS PLBD2 SLC1A5 NUCLEOLIN WDR1 ANKRD54 VCAM1 CUTA EEF1D SET LGMN NPM1 HEXA PLOD2 DAG1 PKM ENG IL6 SPTAN1 DIABLO NID1 LMNA CMPK1 MRC2 ATP6AP1 CYCS SELENBP1 NPHS1 HEXB CNN2 MROH9 BMP1 CTBS CLEC11A CFH CHID1 HEBP2 RAPGEF5 SLC3A2 MYDGF PAM C3 IQGAP1 PRDX5 PDIA4 TALDO1 PGF TNFRSF11B SLC20A1 TCHH CAP1 ELN VWA1 GPI COL16A1 CNPY2 XRCC5 CLTA CPA4 COL11A1 SOD1 DUSP14 CALU EEF1G LAMC1 PGLS
